Paper: PMC12294243
Source: Rummagene, which extracts columns of genes from supplementary tables. Genes are given as human symbols even where the study used another organism, and not in the table's order.

Column: ijms-26-06561.nxml-Table_1-Gene_a
Genes (15): KCNQ4, KCNA5, KCNC2, KCNQ3, KCNC1, KCNB1, KCND2, KCNQ1, KCNA1, KCNQ2, KCNC3, KCNA2, KCNV2, KCND3, KCNQ5
